Paper: PMC8013388
Gene lists read by software from the paper's tables and supplementary files (Rummagene). Names were converted to human gene symbols, whatever the organism studied; row order is not kept.

Column: CPP-28-988.nxml--Unnamed_0; CPP-28-988.nxml--MULTI_30_scale
Caption: The results of the ANOVAs to address RQ 2 are summarized in Table **3**  Results of ANOVAs for main effect ‘orientation’ and interaction effect ‘format x orientation’ for MULTI‐30 therapists' scoresPDCFPCPEIPTCTBTDBT
Genes (5): BTN1A1 CFTR DBT PC TRIT1
